Paper: PMC3652189
Source: Rummagene, which extracts columns of genes from supplementary tables. Genes are given as human symbols even where the study used another organism, and not in the table's order.

Column: MI2013-190145.nxml--Analyte_pg_mL
Caption: IL-8 serum levels did not differ among the study cohorts. Data are shown in **Table 3**  Serum cytokine and chemokine levelsIL-1RaIL-2IL-4IL-6IL-8TNF-αMCP-1MIP-1β
Genes (5): IL2 IL6 CCL2 IL6R IL4
